Paper: PMC11275576
Gene lists read by software from the paper's tables and supplementary files (Rummagene). Names were converted to human gene symbols, whatever the organism studied; row order is not kept.

Column: cimb-46-00398.nxml-Table_1-Genetic_Variant
Genes (18): CDC20B, CFTR, DAW1, DEUP1, DNAH5, DNAI1, DNAI2, DNAL1, FOXN4, FUT2, GBP5, LGR5, PIK3CD, RSPH4A, SCNN1A, SCNN1B, SCNN1G, SERPINA1
